Paper: PMC7493938
Gene lists read by software from the paper's tables and supplementary files (Rummagene). Names were converted to human gene symbols, whatever the organism studied; row order is not kept.

Column: 41392_2020_232_MOESM8_ESM.docx-0-Gene_Name
Caption: Th2 and Treg numbers were decreased (data from 32 days post-transplant are shown in **supplementary figures**)  Supplementary Information
Genes (7): EPOR, GAPDH, IL10, IL13, IL2, IL4, IL5
